Paper: PMC7464164 (part 1 of 4)
Source: Rummagene, which extracts columns of genes from supplementary tables. Genes are given as human symbols even where the study used another organism, and not in the table's order.

Column: jcm-09-02530-s001.xlsx-Table_S2-Table_S2_Target_genes_and_top_10_serum_miRNAs_upregulated_in_IgG4-ROD_patients_compared_with_healthy_individuals
Caption: Click here for additional data file
Genes (1726): A1BG, AAAS, ABCD1, ABCF1, ABCF2, ABCG4, ABHD17B, ABHD2, ABI1, ACADSB, ACBD3, ACIN1, ACOT11, ACTMAP, ACTR1A, ACTR1B, ACVR2A, ACVRL1, ADA, ADA2, ADAM12, ADAMTS14, ADAMTS2, ADAMTS5, ADAMTS6, ADAMTS8, ADAMTSL5, ADCY1, ADCY2, ADCY9, ADCYAP1, ADGRE3, ADGRF4, ADGRG2, ADGRG3, ADGRL4, ADHFE1, ADI1, ADO, ADORA2B, ADPRH, ADRB3, AFAP1, AGAP2, AGFG2, AGO4, AGPAT1, AGTRAP, AHCTF1, AHCY, AHSG, AIMP2, AIRE, AK1, AKAP19, AKAP4, AKIRIN1, ALCAM, ALDH1B1, ALDH4A1, ALDH5A1, ALDH8A1, ALG2, ALKBH1, ALOXE3, ALPK3, ALS2, AMACR, AMBN, AMFR, AMHR2, AMPD3, AMT, AMTN, ANAPC16, ANGPT1, ANGPTL2, ANKFN1, ANKRD1, ANKRD13A, ANKRD18A, ANKRD23, ANKRD44, ANKS6, ANO5, ANTXR2, ANXA2, AP1G1, AP3B1, AP5S1, APBB2, APC2, APH1A, APH1B, APOBEC3H, APOM, APP, APPL2, AQP1, AQP8, ARF3, ARF4, ARHGAP24, ARHGAP31, ARHGAP36, ARHGAP42, ARHGEF12, ARHGEF28, ARHGEF39, ARID2, ARID3B, ARK2C, ARL13B, ARL15, ARL2BP, ARL6, ARMC8, ARNT, ARPP21, ARRDC4, ARRDC5, ARSB, ARSG, ARSK, ASB1, ASB2, ASIC4, ASTN1, ATAD1, ATG12, ATG14, ATG2A, ATOSB, ATOX1, ATP11B, ATP11C, ATP1A2, ATP2A3, ATP2B2, ATP2B4, ATPAF2, ATRN, ATXN3, ATXN7L1, AVPI1, B3GALT2, B3GAT3, B3GNT3, B3GNT5, B4GALT4, B9D2, BAALC, BACE1, BAIAP3, BATF3, BAZ2A, BCL11B, BCL2L12, BCL2L2, BCL3, BCOR, BDKRB2, BEND4, BEX4, BHLHE41, BICRAL, BMF, BMP1, BOC, BPGM, BPI, BRD1, BSDC1, BTBD17, BTG2, BTK, BTN1A1, BZW1, C10orf62, C10orf67, C10orf71, C11orf68, C18orf54, C19orf12, C1QL4, C1QTNF2, C1QTNF6, C1QTNF7, C1QTNF9, C1orf21, C2CD5, C3orf18, C5orf15, C6orf89, C7, C8orf48, C9orf152, CA13, CA3, CAB39, CABP4, CACFD1, CACNB3, CADM4, CALCR, CANT1, CAPN5, CAPRIN1, CAPRIN2, CAPS2, CARF, CASKIN1, CASP2, CASQ1, CASQ2, CAV1, CBFA2T2, CBFA2T3, CBL, CBX5, CCBE1, CCDC18, CCDC186, CCDC3, CCDC30, CCDC43, CCDC6, CCDC66, CCDC68, CCDC69, CCDC7, CCDC71L, CCDC8, CCDC86, CCK, CCL22, CCN1, CCND2, CCNF, CCNI, CCNY, CCP110, CCPG1, CD151, CD1B, CD200R1, CD22, CD226, CD28, CD302, CD5L, CD80, CD99L2, CDC23, CDC42, CDC42EP4, CDC42SE1, CDC42SE2, CDC50A, CDC7, CDCA7, CDH15, CDH17, CDH22, CDH5, CDIN1, CDIP1, CDK13, CDK16, CDK5R1, CDK5R2, CDK6, CDKN1A, CDKN2AIP, CDSN, CEACAM7, CELF1, CEMIP2, CENPE, CENPO, CEP170B, CEP57, CEP63, CEP85, CERCAM, CFAP47, CFAP65, CGGBP1, CGNL1, CHAC1, CHD6, CHIC2, CHL1, CHRAC1, CHRNB4, CHST11, CHST6, CHSY1, CHURC1, CIBAR2, CIDEC, CIITA, CIPC, CISD1, CIZ1, CLCF1, CLCNKA, CLDN10, CLDN2, CLEC1A, CLPTM1, CLVS1, CMKLR1, CMPK1, CMTM8, CNNM1, CNOT4, CNOT6, CNPY4, CNST, CNTLN, COIL, COL11A1, COL11A2, COL22A1, COL24A1, COL26A1, COL27A1, COL3A1, COL4A4, COLGALT1, COMMD2, COPS5, CORO1B, COX10, COXFA4, CPA4, CPB1, CPLX2, CPNE4, CPNE8, CPXM1, CPXM2, CRCP, CRCT1, CREB3L1, CREBL2, CREBRF, CREG1, CREM, CRK, CRTC3, CRY2, CRYAA, CRYBG1, CSDC2, CSMD1, CSNK1A1, CSRNP1, CSRNP2, CTDP1, CTDSP2, CTDSPL2, CTNND1, CTPS2, CTU1, CUEDC1, CX3CR1, CXADR, CXCL3, CXCL5, CXCL9, CXCR1, CXXC5, CYP1B1, CYP2B6, CYYR1, D2HGDH, DAGLA, DAZAP2, DBH, DCAF17, DCAF5, DCAF7, DCAKD, DCANP1, DCLK2, DCLRE1A, DCP2, DCTN1, DCTN2, DCTN3, DDA1, DDAH1, DDB2, DDX17, DDX39B, DELE1, DENND10, DENND11, DERA, DGKB, DHCR24, DHRS3, DHX32, DHX33, DHX34, DHX40, DIABLO, DIAPH1, DIAPH2, DIO3, DIP2B, DIP2C, DNMT3B, DOCK11, DOK1, DPEP2, DPH1, DPP6, DPYSL3, DPYSL5, DSG2, DSTN, DTX4, DUSP2, DUSP4, DVL2, DVL3, DYNC1I1, DYNLT5, DYRK1A, E2F6, EBF3, ECHDC2, EDAR, EDC3, EDC4, EDDM3A, EDDM3B, EDIL3, EDNRA, EFHD1, EFNB3, EGF, EGLN1, EHHADH, EI24, EIF1AD, EIF2AK2, EIF4B, EIF4E3, EIF4G1, EIF6, ELAVL2, ELF4, ELK3, ELN, ELOVL6, EML6, EMP2, EMSY, EMX2, ENHO, ENPP5, ENY2, EPB42, EPHA2, EPHX2, EPS15L1, ERBB3, EREG, ERF, ERG, ERMN, ERP29, ESYT1, ESYT2, ESYT3, ETNPPL, ETV4, EVA1B, EXD1, EXOC5, EXPH5, EXTL2, EYA1, EZH1, F13A1, FAHD2A, FAHD2B, FAM107A, FAM120B, FAM13B, FAM13C, FAM163A, FAM168B, FAM169A, FAM171A1, FAM185A, FAM193A, FAM221B, FAM222B, FAM229B, FAM43B, FAM8A1, FAN1, FANCE, FAS, FAT2, FBXL12, FBXL17, FBXL19, FBXL7, FBXO10, FBXO41, FBXO45, FBXW4, FBXW8, FCER1A, FCHSD1, FCRL1, FEM1C, FER, FERMT2, FGD1, FGF1, FGF11, FGFBP3, FGFR2, FGFR4, FGFRL1, FKBP1B, FKBP5, FMN1, FMO1, FNDC7, FNDC9, FNTB, FOCAD, FOXD3, FOXN1, FPGS, FREM2, FSHB, FSTL4, FUNDC1, FZD3, GAB1, GABRA4, GABRB3, GABRG2, GALE, GALNS, GALNT10, GAPDHS, GAR1, GAREM1, GAREM2, GARIN3, GARRE1, GART, GASK1B, GATAD2B, GBX2, GCA, GCC1, GCSAM, GDF5, GEMIN2, GFPT1, GGH, GHDC, GID4, GID8, GIMAP4, GINS1, GJB3, GJC1, GK, GLDC, GLG1, GLP1R, GLS2, GLUL, GM2A, GMEB1, GMPPA, GMPPB, GNB4, GNB5, GNG13, GOLGA4, GP1BA, GPC5, GPR12, GPR160, GPR171, GPR173, GPR39, GPR82, GPRASP3, GPX1, GPX2, GRAMD1B, GREB1L, GRIA3, GRIK1, GRIK3, GRIN2D, GRIN3A, GRPEL2, GSG1L, GSK3B, GSTM2, GSTZ1, GTF2H5, GTF3C2, GUCY2F, GUF1, GYPE, H2AJ, HABP2, HAND2, HAPLN4, HAUS2, HCFC2, HCN4, HDAC5, HDAC8, HDGF, HECA, HEG1, HES2, HHAT, HHLA2, HIPK3, HLA-E, HMBOX1, HMG20A, HNRNPU, HOXB5, HOXC10, HOXC8, HPD, HPN, HPS1, HR, HS2ST1, HS3ST5, HSD17B2, HSD17B8, HSD3B7, HSF2, HSFX1, HSPA12A, HUNK, HYAL3, ICE1, ICOSLG, ID3, IDNK, IDO2, IFI44L, IFIT1B, IFITM10, IFNG, IGDCC4, IGFN1, IGSF21, IGSF8, IKBKB, IL10RA, IL11, IL15RA, IL16, IL17RE, IL18BP, IL22RA1, IL23R, IL25, IL3, IL33R, IMPDH1, INCENP, ING3, INKA2, INO80D, INPP5A, INPP5K, INSL3, INSRR, INSYN2A, INTS13, INTS6L, IP6K1, IQGAP1, IQSEC3, IRAK2, IRF6, IRGQ, IRX2, ISLR, ISY1-RAB43, ITGA10, ITGB1BP1, ITIH4, ITPRIP, IYD, JADE1, JMJD1C, JMJD8, JPT1, JRKL, KANSL2, KAT6A, KAT7, KCND3, KCNE1, KCNE4, KCNG1, KCNG3, KCNJ1, KCNJ11, KCNJ2, KCNJ8, KCNMB2, KCNMB4, KCNQ4, KCNQ5, KCNT2, KCTD15, KCTD6, KCTD9, KDM4B, KDM6B, KDM7A, KHDC4, KIAA0040, KIAA0319, KIAA1191, KIAA1549L, KIF3A, KL, KLF11, KLF16, KLF6, KLHDC3, KLHL12, KLHL13, KLHL14, KLHL18, KLHL29, KLHL3, KLHL30, KLHL6, KLK3, KMT2A, KNTC1, KPRP, KREMEN1, KRT2, KRT38, KRT75, KRT76, KRT82, KRTAP20-3, KRTAP4-3, L3MBTL2, LAD1, LAMB3, LAMTOR1, LANCL2, LANCL3, LAPTM5, LARGE1, LARP4B, LBH, LBP, LCE1E, LDLRAD3, LEMD3, LEPR, LEPROTL1, LFNG, LGALS3BP, LGALS8, LGI3, LIN54, LMAN1, LMAN2L, LMBR1, LONRF2, LPAR4, LPIN3, LPL, LRFN4, LRIG3, LRRC10B, LRRC14, LRRC17, LRRC4B, LRRC59, LRRN2, LSM12, LSM14A, LTB4R, LTBP1, LTBR, LUC7L3, LYPLA2, LYSMD1, LZIC, MAF1, MALL, MAML1, MAMLD1, MAN1A1, MAN1C1, MANEAL, MAP1LC3A, MAP2K4, MAP3K20, MAPK1, MAPK10, MAPK8, MAPK9, MAPKAPK2, MAPRE1, MAPRE3, MARCHF7, MARCHF9, MARCKSL1, MARVELD2, MAST3, MAT2A, MATCAP1, MB21D2, MBD1, MBD2, MBD6, MBNL2, MCCC2, MCF2, MCM5, MCOLN1, MCU, MDGA2, MEAF6, MED10, MED29, MED8, MEF2A, MEF2D, MEGF11, MEIOSIN, MEIS2, MEIS3, MERTK, METTL23, METTL6, MEX3C, MFSD1, MGA, MICB, MICOS10-NBL1, MICU3, MID1IP1, MIDN, MKRN1, MLKL, MLPH, MLST8, MLXIP, MMAA, MMD2, MMP10, MMP25, MNT, MOAP1, MOB3B, MOB3C, MOSMO, MPC2, MPIG6B, MPPED1, MPV17, MPZL1, MR1, MRAS, MRO, MROH6, MRPL35, MRPL46, MRPS27, MS4A1, MS4A7, MSL2, MTARC1, MTCH1, MTCH2, MTCP1, MTDH, MTERF1, MTF1, MTF2, MTHFR, MTNAP1, MTR, MTUS1, MXD1, MXRA5, MYO5A, MYOF, MYORG, MYOZ1, MZT1, NCALD, NCAM1, NCDN, NCOA3, NCOA7, NCS1, NDRG4, NDUFA6, NDUFAB1, NDUFS2, NEDD9, NEMP1, NETO2, NEURL1B, NEUROG1, NF1, NFATC4, NFKB1, NGEF, NHLRC4, NICN1, NID1, NIFK, NINJ1, NIPA1, NIPA2, NKX3-2, NLGN2, NLRP5, NOL4, NOL4L, NOP9, NOPCHAP1, NOTUM, NOXRED1, NPAS3, NPL, NPM2, NR4A3, NRGN, NRTN, NRXN2, NSG1, NT5DC3, NTNG1, NTRK3, NUBPL, NUCKS1, NUDC, NUDT10, NUDT11, NUDT16L1, NUDT21, NUDT4, NUFIP2, NUP93, NUTM2D, NUTM2G, NXF1, NXPH1, OAS1, OAZ2, OLFM4, OPA3, OR1I1, OR5T2, OSBPL11, OSBPL8, OSGEP, OSM, OSMR, OTOP2, OTUB2, OTUD1, OTUD3, OTULIN, OXR1, P2RY6, P3H4, P4HA1, P4HB, PACSIN1, PADI3, PAK1IP1, PAK2, PAPOLG, PAQR3, PATE1, PATZ1, PAX5, PCDH12, PCDH17, PCDH18, PCDH9, PCED1A, PCSK9, PDAP1, PDCD10, PDE4D, PDE5A, PDGFRA, PDPK1, PDPN, PDXK, PEA15, PEPD, PEX2, PEX26, PGAM5, PGAP4, PGF, PGM3, PGPEP1, PGS1, PHAX, PHLDB3, PHOX2B, PHYHIP, PI4K2A, PICALM, PIGN, PIGT, PIK3CD, PIM2, PIN1, PIP4K2A, PISD, PITPNC1, PITX1, PKIA, PKLR, PLA2G12B, PLA2G2D, PLA2G3, PLA2G6, PLAGL2, PLAT, PLBD2, PLD1, PLEKHF2, PLEKHG2, PLIN1, PLLP, PLP1, PLPBP, PLPP6, PML, PMP2, PMP22, PMS1, PNPLA5, POGLUT1, POGLUT2, POLD4, POLE3, POLG, POLH, POLR1G, POLR2F, POLR2L, POLR2M, POLR3H, POMGNT1, POU4F1, PPARGC1A, PPFIA3, PPP1R12C, PPP1R13B, PPP1R14C, PPP1R15B, PPP1R18, PPP1R1B, PPP1R26, PPP1R3D, PPP2R1B, PPP2R2B, PPP2R5B, PPP2R5E, PRAMEF2, PRDM11, PRICKLE2, PRIM1, PRKAR1B, PRKG2, PRNP, PROK1, PROM2, PRR15L, PRR20A, PRR20B, PRRT1, PRRT4, PRSS35, PRSS50, PSCA, PSG4, PSG8, PSMA2, PSMA6, PSME1, PSMF1, PSORS1C1, PTGR2, PTK6, PTK7, PTP4A3, PTPN1, PTPN14, PTPN18, PTPN3, PTPN9, PTPRG, PTPRR, PTX4, PUM1, PVALB, PXDC1, PXYLP1, PYGM, QPCT, QTMAN, R3HCC1L, R3HDM4, RAB11A, RAB11FIP3, RAB14, RAB18, RAB28, RAB2B, RAB30, RAB36, RAB3C, RAB40C, RAB43, RAB5A, RABEP1, RABL2A, RABL2B, RABL6, RAD18, RAD51B, RAN, RANBP10, RAP1GAP2, RAPGEF2, RASL11B, RASSF6, RB1, RBBP6, RBM11, RBM33, RBMS2, RBSN, RECK, RELA, RENBP, RERG, RETREG2, RFLNB, RFT1, RFXAP, RGL2, RGS4, RGS5, RGS7, RGS9BP, RHBDD1, RHD, RHOA, RHOT1, RHOV, RIC3, RIMKLB, RIT2, RMI2, RND1, RNF11, RNF138, RNF141, RNF145, RNF185, RNF207, RNF214, RNF224, RNF26, RNF39, RNF43, ROBO2, ROPN1, ROPN1B, RPA1, RPE, RPL22, RPS6KA1, RPS6KA3, RPS6KA4, RPUSD2, RRH, RRM2B, RRP12, RSBN1, RSBN1L, RSPH10B, RSPO4, RTF1, RTL10, RTL3, RTL4, RTL9, RTN4RL1, RUFY4, RUSC2, RWDD2B, S100A16, S100A7A, S100Z, SAMD12, SAMD5, SAR1B, SBNO2, SBSPON, SCAMP5, SCARA3, SCARB2, SCN3A, SCN3B, SCRT2, SCUBE3, SDC1, SDF4, SEC24D, SEC62, SELENOW, SEMA4C, SEMA4F, SEMA4G, SEMA6B, SENP3, SEPSECS, SEPTIN6, SEPTIN7, SERBP1, SERINC1, SERP1, SERPINE1, SERTAD2, SERTAD4, SESN3, SET, SETD1A, SETDB2, SFRP4, SFT2D1, SFTPB, SFXN1, SGSH, SGTA, SH2D2A, SH3BGRL2, SH3BP2, SH3BP5L, SH3GL1, SH3PXD2A, SH3PXD2B, SH3RF1, SHC2, SHISA2, SHISA5, SHISA7, SHOX2, SIDT1, SIDT2, SIPA1L1, SIPA1L2, SIX4, SKA2, SKAP1, SKAP2, SKI, SKIDA1, SLA, SLAMF8, SLC11A2, SLC12A6, SLC14A2, SLC15A4, SLC16A1, SLC16A2, SLC17A4, SLC17A7, SLC19A2, SLC1A6, SLC22A15, SLC24A5, SLC25A10, SLC25A11, SLC25A13, SLC25A23, SLC25A32, SLC25A36, SLC25A48, SLC26A11, SLC29A1, SLC2A1, SLC2A10, SLC30A3, SLC30A6, SLC31A1, SLC34A1, SLC35B4, SLC35E2B, SLC35F6, SLC35H1, SLC36A1, SLC36A4, SLC38A7, SLC39A13, SLC39A8, SLC43A3, SLC44A1, SLC47A1, SLC4A3, SLC4A4, SLC4A7, SLC51A, SLC5A1, SLC5A9, SLC6A17, SLC6A19, SLC6A7, SLC7A14, SLC7A6, SLC7A8, SLC8A3, SLC9A9, SLC9D1, SLCO3A1, SLITRK3, SLITRK4, SLU7, SMAD4, SMC1B, SMC5, SMC6, SMCHD1, SMCO3, SMDT1, SMG1, SMG6, SMYD1, SMYD5, SNCG, SNIP1, SNRK, SNX22, SNX24, SOAT1, SOCS1, SORCS1, SOS1, SOX11, SOX4, SP1, SPARC, SPAST, SPEM2, SPEN, SPESP1, SPMAP2, SPOP, SPRN, SPRY1, SPRY3, SPRY4, SPTBN4, SPTSSA, SRD5A3, SRGAP3, SRP19, SRR, ST3GAL6, ST6GAL1, STAC2, STAU1, STC1, STEAP3, STIM1, STK16, STK24, STK32A, STK35, STMN2, STMN4, STRN3, STT3B, STUM, STX16, SUDS3, SUPT20H, SUPT3H, SUPT5H, SUPT6H, SUV39H1, SUZ12, SV2A, SV2B, SWAP70, SYN1, SYNCRIP, SYNDIG1L, SYNGR2, SYNPO2, SYPL2, SYT11, SYT17, SZRD1, TADA1, TANGO2, TAP2, TAPT1, TBC1D1, TBC1D10C, TBC1D17, TBC1D22B, TBC1D25, TBC1D2B, TBC1D31, TBC1D7, TBC1D9B, TBCCD1, TBL1X, TCAF1, TCEA2, TCERG1, TCF21, TCHHL1, TCL1A, TCL1B, TDP2, TDRD10, TEC, TECPR2, TEKT1, TERF2, TERT, TESK1, TET2, TEX261, TEX9, TFDP2, TFEC, TFIP11, TFPI2, TGFB2, TGIF2, TGM4, THAP5, THAP8, THBS3, THEM6, THOC2, TIA1, TIE1, TIMM17A, TIMP2, TKT, TLCD3A, TLK1, TLX1, TM4SF1, TMCO5A, TMED2, TMEFF1, TMEM116, TMEM117, TMEM121B, TMEM126B, TMEM129, TMEM132B, TMEM132D, TMEM139, TMEM151B, TMEM164, TMEM169, TMEM176B, TMEM179B, TMEM208, TMEM245, TMEM248, TMEM25, TMEM254, TMEM266, TMEM273, TMEM50A, TMEM52B, TMEM63C, TMEM68, TMEM86A, TMEM86B, TMEM94, TMEM98, TMEM9B, TMOD1, TMPO, TMTC3, TMX2, TMX3, TNC, TNFAIP8, TNFRSF10B, TNFRSF10D, TNFRSF11B, TNFRSF12A, TNFRSF1A, TNFRSF25, TNFSF12, TNFSF4, TNK2, TOB2, TOM1L2, TOMM20, TOX, TP53BP1, TP53INP2, TP53RK, TPM2, TPMT, TRAF3, TRAK2, TRAPPC2, TRAPPC2B, TRAPPC2L, TRAPPC3L, TRIM26, TRIM27, TRIM29, TRIM36, TRIM37, TRIM46, TRIM66, TRIM8, TRIM9, TRNT1, TRPC3, TRPM6, TRPV4, TSHR, TSHZ3, TSLIG3B, TSPAN12, TSPAN4, TSPEAR, TSPYL2, TSPYL5, TTC39C, TTC9, TTLL5, TTPA, TUBB, TUBB2A, TUBB2B, TUBGCP6, TUFT1, TXK, TXNDC15, TXNDC16, TXNDC8, TXNRD1, UBE2D3, UBE2G1, UBE2G2, UBE2M, UBE2Q1, UBE4A, UBFD1, UBIAD1, UBN1, UBQLN4, UBQLNL, UBTD2, UBXN2B, UCN2, UGDH, UHMK1, UHRF2, UNC5A, UNC5D, UNG, UNK, UPF1, UPP2, UQCC6, URI1, USB1, USO1, USP10, USP25, USP29, VAMP4, VANGL1, VAPA, VASH1, VCAN, VDAC3, VGF, VGLL3, VIPAS39, VIPR1, VKORC1L1, VPS26B, VPS26C, VPS53, VSIG1, VSIG4, VTA1, VWA5B1, VXN, WAPL, WASHC4, WDFY3, WDR82, WEE2, WFDC12, WIPF3, WIPI2, WNT4, WRNIP1, WSCD2, WT1, WTAP, WWTR1, XBP1, XPC, XRN1, YAF2, YIPF1, YIPF7, YPEL2, YPEL4, YRDC, YTHDC1, YWHAQ, YWHAZ, ZBTB10, ZBTB14, ZBTB21, ZBTB40, ZC3H11A, ZC3H12A, ZC4H2, ZCCHC10, ZCCHC17, ZDHHC5, ZDHHC9, ZEB1, ZER1, ZFP30, ZFP36, ZFP91, ZFX, ZFYVE27, ZIM3, ZKSCAN3, ZKSCAN8, ZMAT2, ZNF112, ZNF121, ZNF132, ZNF177, ZNF185, ZNF213, ZNF22, ZNF226, ZNF250, ZNF257, ZNF266, ZNF350, ZNF384, ZNF385A, ZNF385D, ZNF445, ZNF449, ZNF497, ZNF501, ZNF532, ZNF544, ZNF548, ZNF558, ZNF559-ZNF177, ZNF561, ZNF581, ZNF587, ZNF608, ZNF609, ZNF619, ZNF668, ZNF675, ZNF689, ZNF699, ZNF704, ZNF783, ZNF827, ZNF853, ZNRF1, ZRANB1, ZSCAN20, ZSCAN22, ZSWIM5, ZSWIM6

Column: jcm-09-02530-s001.xlsx-Table_S4-Table_S4_Target_genes_and_top_10_serum_miRNAs_upregulated_in_orbital_MALT_lymphoma_patients_comapred_with_healthy_individuals
Caption: Click here for additional data file
Genes (1772): AAGAB, ABCA12, ABCA3, ABCA8, ABCB10, ABCB9, ABCC1, ABCC5, ABHD11, ABHD13, ABHD17B, ABHD17C, ABHD3, ABHD6, ABI2, ABR, ABRAXAS2, ACADSB, ACER3, ACKR3, ACOT13, ACOX3, ACSS3, ACTR8, ACVR2A, ADAM22, ADAM30, ADAM9, ADAMTS14, ADAMTS3, ADAMTS5, ADCY2, ADCY5, ADCYAP1, ADD3, ADGRB3, ADGRE1, ADGRG2, ADH5, ADK, ADO, ADSS2, AFDN, AFF1, AFF4, AFG3L2, AFP, AGBL4, AGFG1, AGFG2, AGGF1, AGL, AGO2, AGTRAP, AHCTF1, AHCYL1, AHCYL2, AIG1, AK1, AK2, AK4, AKAP11, AKAP9, AKIRIN1, AKIRIN2, ALDH4A1, ALDH5A1, ALG2, ALG9, ALX1, AMD1, AMMECR1, AMMECR1L, AMPH, ANHX, ANK1, ANK2, ANK3, ANKH, ANKIB1, ANKRA2, ANKRD13B, ANKRD28, ANKRD40, ANKRD44, ANKRD49, ANP32A, AP2A1, AP2M1, AP3M1, APBA1, APLNR, APOB, APOL1, APOL2, APOLD1, APPBP2, ARF6, ARFGAP3, ARFGEF1, ARFGEF2, ARFGEF3, ARG2, ARHGAP12, ARHGAP21, ARHGAP32, ARHGAP33, ARHGAP36, ARHGAP44, ARHGEF3, ARID1A, ARID1B, ARID2, ARID4B, ARK2C, ARK2N, ARL15, ARL4A, ARL6IP5, ARMC8, ARMCX3, ARPC1A, ARPP19, ARPP21, ARRDC4, AS3MT, ASAP1, ASB1, ASB7, ASCL1, ASH1L, ASIC2, ASIC5, ASPH, ASPHD2, ASTN2, ATAD2B, ATG12, ATG3, ATG5, ATL2, ATL3, ATP2B1, ATP2B3, ATP5IF1, ATP6V1C1, ATRN, ATRX, ATXN10, ATXN2, ATXN3, ATXN7, ATXN7L1, AZIN1, B3GAT1, B3GLCT, B4GALNT4, B4GALT6, BACH2, BAHD1, BAMBI, BAX, BAZ1A, BAZ2B, BBC3, BBIP1, BBOF1, BBX, BCAR3, BCAT1, BCHE, BCL2A1, BCL2L11, BCL2L12, BCL3, BCLAF1, BCORL1, BEND2, BEND4, BET1L, BHLHE22, BHLHE40, BICRAL, BIVM, BLOC1S5, BMF, BMI1, BMPER, BMPR2, BNC2, BPNT2, BRD2, BRD3, BRINP2, BRINP3, BRPF3, BRWD3, BTBD3, BTBD7, BTG2, C11orf87, C15orf62, C18orf63, C1QL1, C1QTNF7, C20orf202, C21orf91, C2CD2L, C3orf52, C5AR1, C5AR2, C5orf24, C5orf47, C7orf33, C8orf34, C9orf40, CA10, CA2, CA8, CAB39, CABLES2, CADM2, CALCB, CALM1, CALN1, CAMSAP1, CAMTA1, CAPN7, CASC3, CASP8, CASP8AP2, CAST, CASZ1, CBFB, CBLN1, CBX5, CBX6, CBX7, CCDC178, CCDC179, CCDC184, CCDC38, CCDC50, CCDC71, CCDC81, CCDC92, CCL2, CCN2, CCNC, CCNDBP1, CCNE2, CCNL1, CCNT1, CCP110, CCR1, CCT3, CD164, CD2, CD200R1, CD274, CD2AP, CD58, CD93, CDC123, CDC14A, CDC42BPA, CDC42SE2, CDC50A, CDC50B, CDC73, CDCA7L, CDH1, CDH6, CDIP1, CDK1, CDK12, CDK5R1, CDK5RAP3, CDKN2A, CDKN2AIP, CDYL, CEBPG, CELF1, CELF2, CELF4, CELF5, CELF6, CELSR2, CEMIP2, CENPB, CENPP, CEP128, CEP350, CEP76, CERS6, CFAP20, CFAP298, CFD, CFDP1, CFL2, CGGBP1, CHD6, CHI3L1, CHMP2B, CHMP3, CHMP4C, CHMP6, CHRD, CHST11, CHSY3, CHUK, CIBAR1, CIMIP1, CITED2, CKLF-CMTM1, CLASP2, CLCN5, CLDN18, CLIC4, CLK3, CLP1, CLPP, CLRN3, CLTC, CMC4, CMPK1, CMTM1, CMTM6, CMTM7, CNIH4, CNKSR2, CNNM4, CNTLN, COA5, COL11A1, COL25A1, COL3A1, COPB2, COPG1, COPS3, COQ7, CORO1C, COX7A2, COXFA4, CPB2, CPD, CPEB1, CPEB2, CPEB4, CPLX3, CPNE3, CPNE4, CPNE8, CREB1, CREBRF, CREM, CRIPTO, CRKL, CRMP1, CROT, CRTC3, CRY1, CS, CSDE1, CSNK1D, CSNK1G3, CSRNP1, CTNNBIP1, CTNNBL1, CTNND2, CTU1, CUL2, CUL5, CWF19L2, CXADR, CXCL1, CXCL10, CXCL3, CXCL6, CYBRD1, CYP1B1, CYP26A1, CYP2C9, CYP2U1, CYP2W1, CYP39A1, CYP46A1, CYYR1, DAAM1, DAGLA, DAZL, DBF4B, DBNL, DCAF10, DCC, DCK, DCUN1D4, DDX18, DDX3X, DDX4, DDX46, DDX56, DDX6, DGCR2, DGCR8, DGKD, DHTKD1, DHX35, DHX40, DIDO1, DIO2, DIPK1A, DIRAS1, DIRAS2, DIRAS3, DISP3, DKK3, DLG2, DLGAP1, DLL1, DMTF1, DMXL1, DMXL2, DNAJA2, DPF1, DPH6, DPP10, DPY19L1, DPY19L4, DPYS, DSC2, DSN1, DST, DUSP16, DUSP3, DUSP4, DUSP5, DUSP7, DYNC1LI2, DYNLT3, DYRK1A, E2F2, EBF2, EBI3, ECE1, ECI2, EDNRA, EEPD1, EFNB1, EFNB3, EFR3A, EGLN1, EGR1, EID1, EIF1AY, EIF2S2, EIF3F, EIF4EBP2, EIF4G1, EIF4G2, ELF2, ELFN1, ELK4, ELL2, ELOVL1, ELOVL4, ELOVL6, ELOVL7, ELP6, EMCN, EML1, EMX2, ENOPH1, ENPP4, ENTPD4, ENY2, EOLA2, EPB41L5, EPHA5, EPN2, EPS15, ERC2, ERCC1, ERLEC1, ERMP1, ERRFI1, ESAM, ESRRA, ETS1, ETS2, ETV3L, ETV5, ETV6, EVA1B, EXOC5, EXOG, EYA2, F2RL1, F3, FAAP100, FABP2, FADS1, FAF2, FAM107B, FAM151B, FAM177A1, FAM184A, FAM199X, FAM20B, FAM219A, FAM229A, FAM234B, FAM78A, FAM86B1, FAM89B, FAM9C, FANCG, FANCI, FAR1, FBLN2, FBLN5, FBN2, FBXL16, FBXL3, FBXO11, FBXO2, FBXO21, FBXO25, FBXO28, FBXO3, FBXO43, FCHSD2, FDXACB1, FEM1B, FGF12, FGF9, FGFR1, FGFR2, FHOD3, FIGNL1, FJX1, FKBP10, FKBP4, FKBP9, FLAD1, FLRT3, FMN2, FNDC4, FNIP1, FOXJ3, FOXK2, FOXN3, FOXO3, FOXP1, FOXP2, FOXP4, FRMD3, FRMD5, FRS2, FRY, FRYL, FSD1L, FUBP3, FUS, FYB1, FZD4, G0S2, G3BP2, GABRG1, GAD1, GAD2, GAS6, GATA6, GATAD2A, GC, GCC1, GCLC, GCNT1, GDE1, GFRA1, GHR, GID4, GINS1, GIT1, GJA1, GLB1L3, GLCCI1, GLI2, GLOD4, GLP1R, GLRA1, GLS, GLT6D1, GLTP, GLYR1, GMFB, GNB4, GNB5, GNG2, GOLGA7, GOLPH3, GOLT1B, GPAM, GPBP1, GPCPD1, GPHN, GPM6A, GPR162, GPR183, GPR39, GPR85, GPRIN1, GPX1, GPX7, GRAMD1C, GRB2, GRHL2, GRIA1, GRIA2, GRIK3, GRIP1, GRK5, GRK6, GRPEL2, GSC, GSE1, GSG1, GYPC, H1-8, H2AZ1, H3-3B, H3-5, HAND2, HAO1, HAPLN4, HAT1, HAX1, HBP1, HCFC2, HECTD1, HERPUD1, HES6, HIBADH, HIC1, HIKESHI, HIPK1, HIPK3, HIVEP3, HLF, HMGA2, HMGB3, HMGCR, HMGN5, HNRNPA2B1, HNRNPA3, HNRNPDL, HNRNPF, HNRNPUL1, HOXA9, HOXB13, HOXB6, HOXD8, HP1BP3, HPN, HS3ST2, HS3ST5, HS6ST2, HSPA12A, HSPA13, HSPA9, HUS1, HYCC1, IDH3B, IFITM10, IFNG, IFT20, IGF2, IGFBP2, IGFBP5, IGLON5, IGSF11, IGSF3, IKZF2, IKZF4, IL11RA, IL13RA1, IL17D, IL17RB, IL20RA, IL2RA, IL36RN, IL6, ILRUN, INHBB, INO80D, INSIG1, INSYN2A, INTS7, IPMK, IPO7, IQCN, IQGAP2, IRF2, IRS1, ISL1, ISLR, ITGA11, ITGAV, ITPRID2, IVNS1ABP, JADE2, JAG1, JCHAIN, JMY, JPH1, JUN, KANSL1, KAT6B, KAZN, KBTBD11, KBTBD2, KCMF1, KCNC1, KCNF1, KCNIP3, KCNK10, KCNMB2, KCNN3, KCTD12, KCTD15, KCTD18, KCTD9, KDM4A, KDM5C, KDM7A, KHDRBS1, KIAA0319, KIAA1191, KIAA1549L, KIAA2012, KIF18B, KIF2C, KLC2, KLF10, KLF2, KLF4, KLF5, KLF9, KLHDC8A, KLHL12, KLHL15, KLHL2, KLHL25, KLHL28, KLHL29, KLHL32, KLHL7, KMO, KMT2A, KMT2C, KMT2D, KMT5B, KNL1, KRCC1, KRT3, KRTAP13-2, KTN1, LACTB2, LALBA, LAMTOR3, LAPTM4B, LARP4, LASP1, LAYN, LBH, LCOR, LCORL, LDAH, LDB3, LDLRAP1, LETM2, LGALS3, LGALS8, LGALSL, LHFPL2, LHX2, LIFR, LIMCH1, LINGO2, LMTK2, LONP1, LONRF1, LONRF2, LOXL3, LPIN1, LPP, LRAT, LRCH2, LRGUK, LRIT3, LRRC40, LRRC56, LRRC70, LRRC73, LRRC8B, LRRN3, LRRN4CL, LSM1, LSM14A, LTAP1, LTBP1, LUZP4, LYAR, LYPD1, LYPD6, LYSET, LYZ, LZTS2, MAGEB1, MAGEB16, MAGED1, MAML2, MAP1B, MAP3K13, MAP3K20, MAP3K5, MAP7D2, MAPK14, MAPK7, MAPK9, MAPKAPK3, MARCHF2, MARCHF7, MARCKS, MARS2, MAST4, MAT1A, MAT2B, MATCAP2, MBD6, MBNL1, MBNL3, MBOAT4, MC1R, MCF2L, MCFD2, MCM8, MDFIC, MDGA2, MDH1B, MDN1, ME1, MECP2, MED13, MEF2C, MEGF11, MEIOC, MEIS2, MEP1A, MEPE, METAP1, MEX3C, MFF, MFSD6, MGAT2, MGST1, MIEF1, MIER3, MIGA1, MIMS2, MIPOL1, MLF1, MLLT10, MME, MMP13, MOAP1, MOB1B, MOB3B, MOSMO, MR1, MRPL44, MRRF, MS4A2, MSH3, MSI2, MSL2, MSTN, MTCH2, MTDH, MTFR2, MTHFSD, MTMR1, MTMR10, MTMR14, MTMR4, MTMR6, MTMR8, MTMR9, MTPN, MTSS2, MTTP, MTURN, MYB, MYCN, MYDGF, MYEOV, MYH1, MYNN, MYO1F, MYO6, MYOG, MYT1, N4BP2, NALF2, NCAPD2, NCKAP1, NCR2, NCS1, NECTIN3, NEK2, NEK5, NEK7, NEO1, NETO1, NETO2, NEURL4, NEUROD6, NEXMIF, NFAT5, NFIA, NFIB, NFIL3, NFRKB, NFXL1, NGEF, NGFR, NHSL1, NIBAN1, NIFK, NIN, NIP7, NIPAL4, NKAPD1, NKAPL, NKX3-1, NLGN1, NLN, NOD1, NOL3, NOL4, NOL4L, NOS2, NOVA1, NPAT, NPHP4, NPTN, NQO1, NR2F2, NR4A3, NR6A1, NRAS, NRBF2, NREP, NRF1, NRK, NRN1, NSF, NSG2, NSMF, NTAQ1, NTN1, NTN4, NTN5, NTNG1, NTRK2, NUBP1, NUBPL, NUDT21, NUDT5, NUMB, NUP153, NUP188, NUP50, NUP58, NUS1, NXT2, OCLN, ODC1, ODF2L, OGT, OLFM1, OR2C3, ORC5, ORMDL3, OSBPL6, OSBPL8, OTUD6B, OTULIN, OXR1, OXSR1, OXTR, PABIR2, PABPC1, PABPC4L, PAFAH1B1, PAIP2, PAK3, PAK5, PALM2AKAP2, PANX2, PAPPA, PAQR9, PARD6G, PARK7, PARL, PARP1, PARP11, PARP9, PAX3, PAX6, PAX9, PBX1, PCBP1, PCDH10, PCDH17, PCDH8, PCGF3, PCLO, PCM1, PCMTD1, PCSK2, PCTP, PDCD7, PDE3A, PDE3B, PDE4D, PDE7B, PDE8A, PDE8B, PDHX, PDIA5, PDLIM5, PDPN, PDS5A, PDS5B, PDZK1, PELI1, PELI2, PEX10, PFKFB2, PGAM1, PGAP1, PGRMC1, PHB1, PHC2, PHC3, PHF13, PHF20L1, PHF24, PHF6, PHF8, PHIP, PHLDA1, PHOX2B, PI4K2B, PIGN, PIK3CB, PIK3R1, PIKFYVE, PIP4P2, PISD, PITHD1, PJA2, PKD2L2, PKDCC, PKLR, PKN2, PLA2R1, PLAA, PLAAT3, PLAG1, PLAGL1, PLCB1, PLCB4, PLCXD1, PLD5, PLEKHA1, PLEKHA6, PLEKHB1, PLEKHB2, PLEKHF2, PLEKHH2, PLEKHO2, PLGRKT, PLK2, PLP2, PLXNB3, PNLIP, PNPLA1, PNPLA8, PNRC1, POC1B, POFUT2, POGLUT1, POGZ, POLDIP3, POLR1D, POLR1F, POLR2J3, POMP, POSTN, POTEF, POU3F2, POU6F2, PPARGC1B, PPAT, PPFIA2, PPM1B, PPM1M, PPP1CC, PPP1R12A, PPP1R12C, PPP2R5E, PPP3R1, PPP4C, PPP4R3A, PPP6R3, PRDM10, PRDM4, PRDX6, PRKAA2, PRKAB2, PRKACA, PRKCA, PRKCE, PRKD1, PRKN, PRKRIP1, PRKX, PRLR, PRMT8, PRMT9, PROZ, PRPF40A, PRR5L, PRRG1, PRRT1, PRSS35, PRUNE1, PSIP1, PSMA4, PSME3IP1, PTAFR, PTAR1, PTBP1, PTBP2, PTBP3, PTEN, PTER, PTGFRN, PTGS1, PTMA, PTP4A2, PTPA, PTPDC1, PTPN11, PTPN4, PTPN5, PTPN9, PTPRD, PTPRF, PTPRG, PTPRO, PTPRT, PTPRU, PUM1, PUM2, PURB, PWWP2A, PXDN, QKI, QNG1, QSER1, RAB10, RAB11FIP2, RAB14, RAB1A, RAB20, RAB27B, RAB33B, RAB34, RAB3B, RAB3IL1, RAB4A, RAB5IF, RAB8B, RABGAP1L, RAD17, RAD23B, RAD51AP1, RAET1L, RAI2, RALGAPB, RALGPS2, RAP1B, RAP2C, RAPH1, RARB, RASA2, RASSF2, RB1CC1, RBBP5, RBBP6, RBFOX1, RBFOX3, RBM4B, RBMS1, RBPMS, RC3H1, RC3H2, RCC1, RCOR3, RDH10, RDH14, RDX, REEP3, RELN, RESF1, REST, RET, REV1, RFC3, RFFL, RGL2, RGS20, RGS6, RHBDL3, RHEB, RHO, RHOT1, RHOT2, RIC3, RIC8A, RICTOR, RIDA, RIF1, RILP, RIMBP2, RIMKLA, RIMKLB, RIMOC1, RIMS2, RLIG1, RMDN1, RMND5A, RND3, RNF11, RNF114, RNF138, RNF144A, RNF146, RNF166, RNF182, RNF20, RNF212, RNF24, RNF38, RNF4, RNGTT, ROCK2, RPE, RPGR, RPGRIP1L, RPL34, RPP14, RPP30, RPS6KA5, RPS6KB1, RPUSD4, RRP12, RSF1, RSPH10B, RUNX1T1, S100A13, SAMD10, SAMD12, SAMD5, SAMD8, SAMSN1, SAR1A, SAYSD1, SBNO1, SCAF11, SCAF4, SCAI, SCARB2, SCG5, SCML2, SCN1A, SCN1B, SCN4B, SCNN1A, SCO1, SCOC, SCP2D1, SDC2, SDCBP, SEC14L2, SEC16B, SEC24A, SEC24B, SEC61A1, SEC61A2, SEH1L, SELENOF, SELPLG, SEPTIN7, SERBP1, SERP1, SET, SETD3, SETD5, SETD7, SF3B3, SFI1, SFN, SFRP2, SFTPA2, SGCB, SGK3, SGMS1, SGMS2, SH2D3C, SH2D4B, SH3BGRL2, SH3RF1, SHISA5, SHISAL1, SHMT1, SHTN1, SIAH2, SIM1, SINHCAF, SIRAL1, SIRT1, SIRT5, SIVA1, SIX3, SIX4, SKA3, SKI, SKIL, SLAIN2, SLAMF9, SLC10A2, SLC10A4, SLC11A2, SLC13A2, SLC14A1, SLC15A5, SLC16A12, SLC16A2, SLC19A3, SLC1A2, SLC1A3, SLC22A13, SLC22A23, SLC24A2, SLC24A4, SLC25A32, SLC25A35, SLC25A36, SLC25A5, SLC25A53, SLC26A11, SLC2A1, SLC2A13, SLC30A8, SLC35A3, SLC35E4, SLC35F3, SLC35F5, SLC38A1, SLC38A2, SLC39A1, SLC39A13, SLC39A7, SLC49A4, SLC4A10, SLC4A4, SLC5A7, SLC6A1, SLC6A17, SLC7A11, SLC9A6, SLC9B1, SLCO4C1, SLIT3, SLITRK6, SLMAP, SLTM, SLU7, SMAD5, SMAP1, SMARCA2, SMC6, SMCHD1, SMG1, SMIM15, SMPD4, SNIP1, SNN, SNTB2, SNX12, SNX15, SNX18, SOCS2, SOCS5, SOCS6, SOWAHA, SOX15, SOX2, SOX21, SOX5, SOX7, SP1, SP2, SP4, SPANXN3, SPATA2L, SPATA9, SPATC1, SPATS2L, SPEN, SPG21, SPIRE1, SPOCK3, SPRED1, SPSB4, SPTBN1, SPTSSA, SQOR, SREK1, SRF, SRI, SRPK2, SRSF4, SS18, SSH2, SSPN, SSR1, SSR3, ST18, ST3GAL6, ST8SIA2, STAG2, STAG3, STATH, STC1, STIM2, STK24, STK26, STK3, STK32B, STK35, STK38, STK39, STMN2, STRAP, STRN3, STRN4, STT3A, STX12, STX16, STX1A, STX1B, SUPT16H, SURF4, SWAP70, SYCE1L, SYNDIG1, SYNE1, SYNJ2BP, SYT11, SYT9, SZRD1, TAC1, TACC1, TAF4, TAFA1, TANC2, TAOK1, TBC1D10B, TBC1D22B, TBC1D23, TBC1D5, TBC1D9B, TBCE, TBL1X, TBX15, TBX2, TBX22, TC2N, TCEA1, TCEAL7, TCF12, TCF20, TCF7L2, TDRD7, TDRP, TEAD3, TECTB, TEK, TENM3, TEPSIN, TERF1, TERF2IP, TEX14, TEX30, TFAM, TFE3, TFEB, TFG, TGDS, TGFB2, TGFBR1, TGFBR3, TGIF2-RAB5IF, THAP1, THAP11, THTPA, TIAM1, TIMP2, TLCD4, TLCD5, TLL2, TLX3, TM4SF20, TMC7, TMCC2, TMCO1, TMED10, TMEM121, TMEM132B, TMEM156, TMEM167A, TMEM170A, TMEM184B, TMEM187, TMEM216, TMEM229A, TMEM248, TMEM260, TMEM263, TMEM268, TMEM33, TMEM39A, TMEM50B, TMEM54, TMEM62, TMEM64, TMEM71, TMEM87B, TMF1, TMOD2, TMPO, TMX1, TNF, TNFRSF11A, TNFSF10, TNIP3, TNN, TNRC6B, TNRC6C, TNXB, TOLLIP, TOMM20, TOMM5, TOP1, TOP2A, TOP2B, TOR1AIP2, TOX3, TP53I13, TP53INP1, TPD52L3, TPH2, TPRA1, TRAF3, TRAF4, TRAFD1, TRAM2, TRAPPC8, TRARG1, TRIAP1, TRIM2, TRIM23, TRIM66, TRIM68, TRIM8, TRIR, TRIT1, TRMT2A, TRMT9B, TRPM1, TRUB1, TSC22D3, TSHR, TSHZ3, TSLIG2, TSLIG3A, TSN, TSPAN7, TSPAN9, TSSK1B, TSTD2, TTC33, TTC39A, TTC9, TTLL9, TTN, TTPAL, TTR, TUBG1, TULP3, TXLNG, TXNRD1, U2SURP, UBA3, UBE2D3, UBE2E3, UBE2W, UBE3A, UBE3B, UBE3C, UBLCP1, UBR1, UBR5, UBXN2B, UGT2A3, UNC80, UNKL, UPK3BL1, URI1, USF2, USP10, USP31, USP37, USP47, USP49, USP51, USP7, UTRN, UTS2B, UTY, VAMP7, VANGL1, VANGL2, VAPA, VASH2, VASN, VASP, VAT1, VAX2, VCAN, VCX3B, VEGFC, VGF, VGLL3, VIRMA, VKORC1L1, VMA21, VOPP1, VPS37A, VPS4B, VPS54, VSIG1, VSNL1, VSTM1, VSTM4, WASHC4, WBP1L, WDR20, WDR26, WDR37, WDR44, WDR47, WDR7, WEE1, WNK1, WNK3, WNT3, WNT5A, XK, XPNPEP2, XPNPEP3, XPO4, XPR1, XRCC2, XXYLT1, YOD1, YPEL2, YPEL3, YTHDF3, YWHAB, YWHAH, ZBED8, ZBTB10, ZBTB18, ZBTB26, ZBTB33, ZBTB37, ZBTB39, ZBTB41, ZBTB44, ZBTB46, ZC3H12B, ZC3H12C, ZC3H12D, ZCCHC14, ZCCHC9, ZDHHC17, ZDHHC21, ZDHHC23, ZDHHC7, ZEB1, ZFAND5, ZFAND6, ZFHX3, ZFHX4, ZFP36L1, ZFP36L2, ZHX1, ZIC2, ZIC3, ZKSCAN2, ZMAT1, ZMAT3, ZMYM2, ZMYND11, ZNF148, ZNF16, ZNF202, ZNF223, ZNF233, ZNF236, ZNF275, ZNF280D, ZNF281, ZNF282, ZNF292, ZNF326, ZNF334, ZNF395, ZNF423, ZNF441, ZNF512B, ZNF518A, ZNF518B, ZNF565, ZNF608, ZNF609, ZNF615, ZNF681, ZNF704, ZNF772, ZNF831, ZNG1B, ZSWIM2, ZSWIM6, ZSWIM7, ZZZ3
